Source: Rummagene, which extracts columns of genes from supplementary tables. Genes are given as human symbols even where the study used another organism, and not in the table's order.

Genes (46): AFG3L2 ATP5F1A ATP5F1B ATP5F1C ATP5F1D ATP5IF1 ATP5ME ATP5MF ATP5MG ATP5MJ ATP5MK ATP5PB ATP5PD ATP5PF ATP5PO ATPAF2 C15orf61 COX4I1 COX5A DHX16 DNAJC19 FAM162A GHITM HADHA HADHB HSPA5 HSPA9 HSPD1 IMMT LETM1 MT-ATP6 MT-ATP8 MT-CO2 OCIAD1 PHB1 PHB2 RPS18 SFXN1 SLC25A1 SLC25A11 SLC25A5 SLC25A6 SLIT1 TMEM126A TOMM70 YBX1
Column: pnas.2100558118.sd04.xlsx-S4-Unnamed_1

Genes (1374): AAAS AARS2 ABCB10 ABCB7 ABCC4 ABCD3 ABCE1 ABCF1 ABHD12 ACAA2 ACAD9 ACADM ACADVL ACAT1 ACBD5 ACIN1 ACO2 ACOT13 ACOT9 ACSL1 ACSL3 ACSL4 ACTG1 ACTL6A ACTN4 ADAM10 ADAR ADD1 ADD3 ADPGK AFG3L2 AGK AGPAT5 AGPS AHNAK AIFM1 AIFM2 AIMP1 AK2 AKAP1 AKAP12 ALDH18A1 ALDH1B1 ALDH2 ALDH3A2 ALDH5A1 ALDH7A1 ALG5 ALG8 ALYREF ANKLE2 AP1G1 AP1M1 AP2B1 APEX1 API5 APMAP APOL2 APOO APOOL AQR ARCN1 ARFGAP1 ARL8A ARMC1 ARMC10 ARMCX3 ASAH1 ASPH ATAD1 ATAD3A ATG9A ATP1A1 ATP1B3 ATP2A2 ATP2B1 ATP2B4 ATP5F1A ATP5F1B ATP5F1C ATP5MC3 ATP5ME ATP5MF ATP5MG ATP5MJ ATP5MK ATP5PB ATP5PD ATP5PF ATP5PO ATP6AP1 ATP6AP2 ATP6V0A1 ATP6V0A2 ATP6V0C ATP6V0D1 ATP6V1A ATP6V1B2 ATP6V1C1 ATP6V1E1 ATP6V1G1 ATP6V1H ATXN2L AURKB B3GAT3 BAG2 BASP1 BCAP31 BCAS2 BCKDHA BCKDHB BCKDK BCLAF1 BCS1L BET1L BNIP1 BRD2 BRD8 BRI3BP BRIX1 BSG BUB3 BUD23 BZW2 C15orf61 C1QBP C1orf35 C2CD2L CALR CALU CANX CAPN1 CAPRIN1 CAPZA1 CAPZB CASK CASP7 CBX3 CBX5 CCAR1 CCAR2 CCDC127 CCDC47 CCDC51 CCDC90B CCNK CCT2 CCT3 CCT4 CCT5 CCT6A CCT7 CCT8 CD2BP2 CD47 CD63 CD9 CDC42 CDC5L CDC73 CDIPT CDK1 CDK12 CDK5RAP3 CDK9 CDKAL1 CDS2 CEBPZ CELF1 CERS2 CFAP20 CFL1 CHAMP1 CHCHD3 CHD4 CHERP CHLSN CHMP6 CHP1 CHTOP CISD1 CISD2 CKAP4 CKAP5 CKMT1A CLCC1 CLCN7 CLGN CLPB CLPTM1 CLPTM1L CLPX CLTA CLTC CMAS CNP CNPY2 COA1 COA3 COPA COPB1 COPB2 COPG2 CORO1C COX11 COX15 COX4I1 COX5A COX5B COX6C COX7A2 COX7A2L COX7C COXFA4 CPD CPSF1 CPSF2 CPSF3 CPSF6 CPSF7 CPT2 CPVL CRNKL1 CRYZ CS CSE1L CSNK2A2 CSNK2B CSTF1 CSTF2 CSTF3 CTBP1 CTBP2 CTNNA1 CTNNB1 CTNNBL1 CTNND1 CTR9 CUX1 CYB5A CYB5B CYB5R1 CYB5R3 CYC1 CYSTM1 DAD1 DAP3 DARS1 DARS2 DAZAP1 DBN1 DBT DCAKD DCD DDB1 DDOST DDRGK1 DDX1 DDX17 DDX18 DDX21 DDX23 DDX24 DDX27 DDX39A DDX39B DDX41 DDX42 DDX47 DDX5 DDX50 DDX54 DDX56 DDX6 DEK DERL2 DHCR24 DHCR7 DHODH DHRS7 DHRS7B DHX15 DHX16 DHX30 DHX9 DIDO1 DKC1 DLAT DLD DLG1 DLST DMAP1 DNAJA1 DNAJA2 DNAJA3 DNAJB11 DNAJB12 DNAJC11 DNAJC19 DNAJC8 DNMT1 DSG2 DSP DYNC1H1 DYNLL1 EBNA1BP2 ECH1 ECHS1 ECI1 ECSIT EDC4 EEF1B2 EEF1D EEF1G EEF2 EFNB1 EFTUD2 EIF2S1 EIF2S2 EIF3A EIF3B EIF3D EIF3E EIF3F EIF3G EIF3H EIF3I EIF3J EIF3L EIF3M EIF4A3 EIF5B EIF6 ELAVL1 ELOB ELOVL1 EMC1 EMC2 EMC3 EMD EMG1 ENO1 EPB41 EPB41L2 EPB41L3 EPHA2 EPHX1 EPPK1 EPRS1 ERGIC1 ERGIC3 ERH ERLEC1 ERLIN1 ERLIN2 ERMP1 ERP44 ESYT1 ESYT2 ETFA ETFB ETFDH EXD2 EXOSC1 EXOSC10 EXOSC2 EXOSC3 EXOSC4 EXOSC5 EXOSC6 EXOSC7 EXOSC8 EXOSC9 EZR FABP5 FAF2 FAM162A FAM3C FANCD2 FANCI FAR1 FARSB FBL FBXO17 FDFT1 FEN1 FH FIP1L1 FKBP11 FKBP8 FLOT2 FTSJ3 FUBP1 FUBP3 FUS FXR2 G3BP1 GALNT2 GANAB GAPDH GAR1 GBA1 GDAP1 GET3 GHITM GLE1 GLG1 GNA11 GNAI1 GNAI2 GNAI3 GNAS GNB1 GNB2 GNL2 GNL3 GNL3L GOLGA2 GOLGB1 GOLIM4 GOLM1 GOSR1 GOT2 GPAA1 GPATCH4 GPD2 GPR180 GRAMD1A GRPEL1 GRSF1 GRWD1 GTF2I GTF3C1 GTF3C2 GTF3C3 GTF3C4 GTF3C5 GTPBP4 H1-10 H4C1 HACD3 HADHA HADHB HAGH HAX1 HCCS HCFC1 HDAC1 HDHD5 HDLBP HEATR1 HECTD3 HIBADH HIBCH HK1 HK2 HLA-A HLA-B HLA-G HM13 HMGB2 HMOX1 HMOX2 HNRNPA0 HNRNPA2B1 HNRNPA3 HNRNPAB HNRNPC HNRNPD HNRNPDL HNRNPF HNRNPH1 HNRNPH2 HNRNPH3 HNRNPK HNRNPL HNRNPM HNRNPR HNRNPU HNRNPUL1 HNRNPUL2 HP1BP3 HSD17B10 HSD17B11 HSD17B12 HSDL1 HSP90AA1 HSP90AB1 HSP90B1 HSPA5 HSPA6 HSPA8 HSPA9 HSPD1 HSPE1 HYOU1 IARS1 IARS2 IDH2 IDH3A IDH3B IER3IP1 IGF1R IGF2BP1 IGF2BP3 IGF2R IK IKBIP ILF2 ILF3 IMMT INA INF2 IPO5 IRS4 ISY1 ITGA2 ITGA5 ITGB1 ITGB6 ITPR3 ITPRIP IWS1 JUP KARS1 KCTD5 KDM1A KDSR KGD4 KHDRBS1 KHDRBS3 KHSRP KIAA0319L KIF23 KNOP1 KPNA2 KPNB1 KRAS KRI1 KRR1 KRT18 KTN1 L2HGDH LAMP1 LAMP2 LARP1 LARP4 LARP4B LARS1 LAS1L LBR LCLAT1 LDHB LEMD2 LEMD3 LETM1 LETMD1 LIMA1 LIN7C LLPH LMAN1 LMAN2 LMNA LMNB1 LMNB2 LNPEP LONP1 LPCAT1 LPCAT3 LRPAP1 LRPPRC LRRC59 LRRC8A LSG1 LSM14A LSR LYAR LYZ M6PR MACF1 MAGOHB MAGT1 MARCKS MARCKSL1 MATR3 MAVS MAZ MBLAC2 MBOAT7 MCCC1 MCCC2 MCM2 MCM3 MCM4 MCM5 MCM6 MCM7 MCU MCUB MCUR1 MDH2 MDN1 ME2 MFAP1 MFN2 MGST1 MGST3 MIA3 MICOS13 MICU1 MIMS1 MISO1 MKI67 MKRN2 MLEC MLYCD MMGT1 MOGS MOSPD2 MOV10 MPC2 MPDU1 MPP7 MRE11 MRM3 MRPL11 MRPL12 MRPL15 MRPL16 MRPL17 MRPL18 MRPL19 MRPL22 MRPL27 MRPL37 MRPL38 MRPL39 MRPL41 MRPL43 MRPL45 MRPL47 MRPL49 MRPL50 MRPL53 MRPL58 MRPS14 MRPS18B MRPS22 MRPS23 MRPS26 MRPS27 MRPS30 MRPS34 MRPS6 MRPS7 MRS2 MRTO4 MT-ATP6 MT-ATP8 MT-CO2 MTA1 MTARC1 MTCH1 MTCH2 MTDH MTHFD1L MTPAP MTREX MTX1 MTX2 MTX3 MYBBP1A MYEF2 MYL6 MYO19 NACA NAPA NAT10 NCBP1 NCBP2AS2 NCBP3 NCLN NCSTN NDUFA10 NDUFA13 NDUFA2 NDUFA3 NDUFA5 NDUFA6 NDUFA9 NDUFAF1 NDUFAF2 NDUFAF3 NDUFAF4 NDUFB1 NDUFB10 NDUFB11 NDUFB3 NDUFB4 NDUFB5 NDUFB9 NDUFS1 NDUFS2 NDUFS3 NDUFS7 NDUFV1 NEFL NFXL1 NIPSNAP1 NIPSNAP2 NKRF NLRX1 NME2 NME3 NMT1 NNT NOC2L NOC3L NOC4L NOL10 NOL9 NOLC1 NONO NOP16 NOP2 NOP56 NOP58 NPC1 NPM1 NRAS NSA2 NSDHL NSF NSRP1 NSUN2 NSUN5 NT5C3A NTPCR NUCLEOLIN NUDT19 NUDT21 NUMA1 NUP107 NUP133 NUP153 NUP155 NUP160 NUP205 NUP210 NUP214 NUP35 NUP37 NUP50 NUP54 NUP85 NUP88 NUP93 NUP98 NXF1 OAT OCIAD1 OCIAD2 ODR4 OGDH OGT OMA1 OPA1 OS9 OSBP OSBPL8 OSTC OXA1L OXCT1 P3H1 P4HB PA2G4 PABPC1 PABPC4 PABPN1 PAF1 PAK1IP1 PAM16 PARL PARP1 PBXIP1 PC PCBP1 PCCA PCCB PCID2 PCMT1 PCNA PCYOX1 PDCD11 PDHA1 PDHB PDHX PDIA3 PDIA4 PDIA6 PDK3 PDS5A PELP1 PES1 PEX14 PGAM5 PGRMC1 PGRMC2 PGS1 PHB1 PHB2 PHF5A PHGDH PI4K2A PIGS PIGT PISD PITRM1 PKM PLD3 PLEC PLGRKT PLP2 PLRG1 PMAIP1 PML PMPCB PNN PNPT1 PODXL POLDIP2 POLDIP3 POLR1A POLR1C POLR1E POLR1G POR PPA2 PPAN PPIA PPIB PPIH PPIL4 PPP1CA PPP1R10 PPP2R1A PRAF2 PRC1 PRDX1 PRDX3 PRDX4 PREB PRKAR2A PRKCSH PRKDC PRMT1 PRPF19 PRPF3 PRPF31 PRPF38A PRPF4 PRPF40A PRPF6 PRPF8 PRR14L PRRC2A PRXL2A PSPC1 PTBP1 PTBP2 PTCD3 PTDSS2 PTGFRN PTK7 PTPN1 PUF60 PWP1 PWP2 PXMP2 PXMP4 PYCR2 QSOX2 RAB10 RAB13 RAB14 RAB18 RAB1B RAB21 RAB23 RAB29 RAB2A RAB31 RAB34 RAB35 RAB3GAP2 RAB4A RAB5A RAB6A RAB7A RAB9A RACK1 RAD50 RAE1 RALA RALY RAN RANBP2 RANGAP1 RAP1A RAP1B RAP2C RARS1 RBBP4 RBBP7 RBM10 RBM12B RBM14 RBM15 RBM17 RBM22 RBM25 RBM26 RBM28 RBM34 RBM39 RBM4 RBM8A RCC1 RCC2 RCL1 RCN1 RCN2 RDH11 RDH13 RDH14 RER1 REXO4 RFC2 RFC3 RFC4 RFC5 RHOA RHOG RHOT1 RHOT2 RIOX1 RMDN3 RMND1 RNF40 RNPS1 ROMO1 RPA1 RPL10 RPL10A RPL11 RPL12 RPL13 RPL13A RPL14 RPL15 RPL17 RPL18 RPL18A RPL19 RPL21 RPL22 RPL23 RPL23A RPL24 RPL27 RPL27A RPL28 RPL3 RPL30 RPL31 RPL32 RPL34 RPL35 RPL35A RPL36 RPL38 RPL4 RPL5 RPL6 RPL7 RPL7A RPL8 RPL9 RPLP2 RPN1 RPN2 RPS11 RPS12 RPS13 RPS14 RPS15A RPS16 RPS18 RPS19 RPS2 RPS20 RPS21 RPS25 RPS27 RPS28 RPS29 RPS3 RPS3A RPS5 RPS6 RPS7 RPS8 RPS9 RPSA RRAS2 RRBP1 RRP12 RRP15 RRP1B RSL1D1 RTCB RTN3 RTN4 RTRAF RUVBL1 RUVBL2 SACM1L SAFB SAFB2 SAMM50 SAP130 SAP18 SAR1A SARM1 SARNP SARS2 SART1 SATB1 SCAMP1 SCAMP3 SCAMP4 SCARB1 SCARB2 SCCPDH SCFD1 SCO1 SCO2 SCRIB SDAD1 SDF4 SDHA SDHB SDHD SEC11A SEC13 SEC22B SEC61A1 SEC61B SEC61G SEC62 SEC63 SERBP1 SERPINH1 SF1 SF3A1 SF3A2 SF3A3 SF3B1 SF3B2 SF3B3 SF3B4 SF3B6 SFPQ SFSWAP SFXN1 SFXN2 SFXN3 SFXN4 SGPL1 SHMT2 SIGMAR1 SIN3A SKA2 SKA3 SKIC8 SKP1 SLC12A2 SLC16A1 SLC1A5 SLC25A1 SLC25A10 SLC25A11 SLC25A12 SLC25A13 SLC25A15 SLC25A19 SLC25A20 SLC25A22 SLC25A24 SLC25A3 SLC25A33 SLC25A4 SLC25A5 SLC25A6 SLC27A2 SLC27A4 SLC2A1 SLC30A9 SLC33A1 SLC35A4 SLC35B2 SLC39A14 SLC3A2 SLC7A1 SLC7A5 SLIRP SLIT1 SLTM SMARCA5 SMC1A SMC3 SMCHD1 SMNDC1 SMPD4 SMU1 SNAP23 SND1 SNRNP200 SNRNP40 SNRNP70 SNRPA SNRPA1 SNRPC SNRPD1 SNRPD2 SNRPD3 SNRPE SNRPF SNTB1 SNU13 SNW1 SNX9 SOAT1 SOD2 SPART SPCS1 SPCS2 SPCS3 SPG7 SPOUT1 SPTAN1 SPTBN1 SPTBN2 SQOR SRC SRP14 SRP54 SRP68 SRP72 SRP9 SRPK1 SRPRA SRPRB SRRM2 SRRT SRSF1 SRSF10 SRSF2 SRSF3 SRSF5 SRSF6 SRSF7 SRSF9 SSB SSBP1 SSR1 SSR4 SSRP1 STAU1 STIM1 STOM STOML2 STRAP STT3A STT3B STX12 STX16 STX17 STX4 STX7 STX8 SUB1 SUCLA2 SUCLG1 SUCLG2 SUDS3 SUMO1 SUPT16H SURF1 SURF4 SYMPK SYNCRIP SYNGR2 SYNJ2BP SYPL1 TAF5 TAMM41 TAPBP TARDBP TBL2 TBL3 TCERG1 TCOF1 TCP1 TDRKH TECR TEX10 TEX264 TFAM TFIP11 TFRC THEM6 THOC1 THOC2 THOC3 THOC5 THOC6 THOC7 THRAP3 TIAL1 TIMM13 TIMM21 TIMM22 TIMM29 TIMM44 TIMM50 TIMM9 TIMMDC1 TJP1 TM9SF2 TM9SF3 TM9SF4 TMCO1 TMED10 TMED4 TMED5 TMED7 TMED9 TMEM109 TMEM11 TMEM126A TMEM160 TMEM165 TMEM214 TMEM230 TMEM242 TMEM259 TMEM33 TMEM38B TMEM43 TMEM65 TMEM69 TMEM70 TMPO TMTC3 TMUB1 TMX1 TNPO1 TOMM20 TOMM22 TOMM40 TOMM5 TOMM6 TOMM70 TOP1 TOP2A TOR1A TOR1AIP1 TOR1AIP2 TP53 TPD52L2 TPM3 TPP2 TPR TRA2A TRA2B TRABD TRAM1 TRAP1 TRIM28 TRIM4 TRMT10C TRMT112 TRRAP TSFM TSLIG3B TTC1 TUBB TUFM TXN TXNDC5 TXNL4A U2AF2 U2SURP UBAC2 UBTF UCHL5 UFL1 UFSP2 UQCC2 UQCC4 UQCR10 UQCRB UQCRC1 UQCRC2 UQCRH UQCRQ USP39 USP7 UTP15 UTRN VAMP7 VAMP8 VAPA VAPB VAT1 VCP VDAC1 VDAC2 VDAC3 VIM VMA21 VPS45 VPS4A VRK1 WBP11 WDR18 WDR3 WDR33 WDR36 WDR6 WDR82 WFS1 WRNIP1 WTAP XAB2 XPO1 XPO7 XRCC5 XRCC6 XRN2 YBX1 YME1L1 YTHDC2 YTHDF2 YWHAE YWHAZ YY1 ZC3H11A ZC3H13 ZC3H14 ZC3H18 ZC3HAV1 ZFR ZMPSTE24 ZMYM2 ZMYM4 ZMYND8 ZNF207 ZNF326 ZNF512 ZNF593 ZW10 ZZEF1
Column: pnas.2100558118.sd01.xlsx-S1-Unnamed_1

Genes (122): ABCB10 ABCB7 ADPGK AFG3L2 AGK AGPS ALYREF ATAD3A ATP5F1A ATP5F1B ATP5F1C ATP5F1D ATP5IF1 ATP5ME ATP5MF ATP5MG ATP5MJ ATP5MK ATP5PB ATP5PD ATP5PF ATP5PO ATPAF2 BASP1 C15orf61 C1QBP CALU CANX CHCHD3 CLPX COX4I1 COX5A COX5B COX6C CYC1 DHX16 DLST DNAJC19 ETFDH FAM162A FKBP8 FMC1 GNB1 HADHA HADHB HAX1 HCCS HNRNPAB HNRNPU HSD17B10 HSPA5 HSPA8 HSPA9 HSPD1 HSPE1 IMMT LETM1 LRP4 LRPPRC LRRC59 MDH2 MOGS MPC2 MRPL12 MRPL13 MT-ATP6 MT-ATP8 MT-CO2 NDUFAB1 NDUFB10 NDUFB6 NNT NT5DC2 NUCLEOLIN NUP133 NUP85 NUP98 OCIAD1 OCIAD2 OXA1L PGAM5 PHB1 PHB2 POLDIP2 PPIB PRODH RAB10 RAB1A RAB5C RAB7A RCN2 RPL38 RPS16 RPS18 RPS29 RPS3 SDHA SFXN1 SLC25A1 SLC25A11 SLC25A13 SLC25A3 SLC25A5 SLC25A6 SLIRP SLIT1 STOML2 TIMMDC1 TMEM126A TMEM70 TMPO TMX1 TOMM70 TUFM UQCR10 UQCRC1 UQCRC2 VDAC1 VDAC2 YBX1 YME1L1 ZNF608
Column: pnas.2100558118.sd16.xlsx-S16-Unnamed_1

Genes (886): AAAS AARS2 AASS ABCB10 ABCB7 ABCD3 ACAA2 ACACA ACAD9 ACADM ACADVL ACAT1 ACBD5 ACO2 ACOT13 ACOT9 ACSL3 ACSL4 ACTB ACTG1 ACTN1 ACTN4 ADD1 ADPGK AFG3L2 AGK AGPS AIFM1 AIMP1 AIMP2 AK2 AKAP1 AKAP12 ALDH18A1 ALDH1B1 ALDH2 ALDH3A2 ALDH4A1 ALDH5A1 ALDH7A1 ALG5 ALYREF AMFR ANKRD62 AP2A1 AP2A2 AP2B1 APMAP ARFGAP1 ARG2 ARL6IP5 ARL8B ASPH ATAD1 ATAD3A ATAD3B ATP13A1 ATP1A1 ATP1B1 ATP1B3 ATP2A2 ATP2B1 ATP5F1A ATP5F1B ATP5F1C ATP5F1D ATP5IF1 ATP5ME ATP5MF ATP5MG ATP5MJ ATP5MK ATP5PB ATP5PD ATP5PF ATP5PO ATP6V0A1 ATP6V0D1 ATP6V1A ATP6V1B2 ATXN2L BAG2 BAG6 BASP1 BCAP31 BCKDHB BSG C1QBP C2CD2L CADM1 CALR CALU CANX CARS2 CASK CAT CCAR1 CCAR2 CCDC47 CCDC51 CCNK CCT2 CCT3 CCT4 CCT5 CCT7 CCT8 CD63 CDC42EP1 CDC50A CDC5L CDC73 CDH2 CDK5RAP3 CDKAL1 CERS2 CHCHD1 CHCHD3 CHERP CHP1 CISD1 CISD2 CKAP4 CKMT1A CLCC1 CLGN CLPB CLPP CLPTM1 CLPTM1L CLPX CLTC CNP CNPY2 COA3 COA7 COLGALT1 COMT COPA COPB1 COPB2 COPG2 COQ8A CORO1C COX4I1 COX5A COX5B COX6B1 COX6C COX7A2 COX7A2L COXFA4 CPD CPSF1 CPSF6 CPT2 CPVL CS CSE1L CSKMT CSNK2A2 CSNK2B CSTF3 CTNNA1 CTNNB1 CTNND1 CYB5A CYB5B CYB5R3 CYC1 CYP51A1 DAD1 DAP3 DARS1 DARS2 DBT DDOST DDRGK1 DDX17 DDX21 DDX23 DDX39B DDX42 DDX46 DDX5 DDX50 DDX6 DHRS7 DHX15 DHX30 DHX9 DIABLO DLAT DLD DLST DMAC2L DNAJA1 DNAJA3 DNAJB11 DNAJC11 DPM1 DSG2 EBP ECH1 ECHS1 ECI1 ECI2 ECSIT EEF1D EFTUD2 EIF3A EIF3B EIF3D EIF3E EIF3F EIF3I EIF3K EIF3L EIF4G1 EIF6 ELAVL1 EMC1 EMC10 EMC2 EMC4 EMC7 EMD ENO1 EPB41 EPB41L2 EPB41L3 EPHX1 EPRS1 ERBIN ERGIC3 ERH ERLIN1 ERLIN2 ERO1A ERP29 ERP44 ESYT1 ESYT2 ETFA ETFB ETFDH EXOSC10 FAF2 FAM162A FAM241B FAR1 FASTKD4 FDFT1 FECH FH FKBP8 FLII FNDC3A FUBP1 FUS G3BP1 GANAB GAPDH GATD3 GLG1 GLRX5 GLS GNAS GNB1 GNB2 GNG12 GNL3 GNPAT GOLGA3 GOLGB1 GOLIM4 GOLM1 GOT2 GPD2 GRAMD1A GRPEL1 GRSF1 GSR GSTK1 GTF2I GTF3C1 HACD3 HACL2 HADH HADHA HADHB HAX1 HCCS HCFC1 HIBADH HIBCH HK1 HLA-A HLA-C HM13 HMOX2 HNRNPA0 HNRNPA2B1 HNRNPA3 HNRNPAB HNRNPD HNRNPDL HNRNPF HNRNPH1 HNRNPH3 HNRNPK HNRNPL HNRNPM HNRNPR HNRNPU HNRNPUL1 HSD17B10 HSD17B12 HSD17B4 HSDL2 HSP90AA1 HSP90AB1 HSP90B1 HSPA5 HSPA8 HSPA9 HSPD1 HSPE1 HTATSF1 HYOU1 IARS1 IARS2 IDH3A IDH3B IDH3G IGF2BP1 IGF2R IKBIP ILF2 ILF3 IMMT INA INF2 IRS4 ISCA2 ITGB1 ITPR3 IVD JUP KARS1 KGD4 KHDRBS1 KHSRP KIAA2013 KPNA2 KPNB1 KRAS KRT18 KTN1 LAMB1 LAMC1 LAMP2 LARP1 LARP4 LARS1 LBR LDHB LETM1 LGALS3BP LMAN1 LMAN2 LMNA LMNB1 LMNB2 LONP1 LRPPRC LRRC59 LSG1 LSS LYRM7 MACF1 MARCKS MARCKSL1 MATR3 MAVS MCCC1 MCCC2 MCM5 MCU MDH2 MDN1 ME2 MIA2 MIA3 MIEF1 MLEC MMUT MOGS MRPL1 MRPL11 MRPL12 MRPL13 MRPL14 MRPL15 MRPL16 MRPL17 MRPL19 MRPL20 MRPL22 MRPL23 MRPL24 MRPL28 MRPL3 MRPL37 MRPL38 MRPL39 MRPL4 MRPL40 MRPL41 MRPL43 MRPL44 MRPL45 MRPL46 MRPL47 MRPL48 MRPL49 MRPL50 MRPL53 MRPL55 MRPL58 MRPL9 MRPS10 MRPS12 MRPS16 MRPS17 MRPS18A MRPS18B MRPS2 MRPS22 MRPS23 MRPS26 MRPS27 MRPS28 MRPS30 MRPS31 MRPS34 MRPS35 MRPS6 MRPS7 MRPS9 MT-ATP6 MT-ATP8 MT-CO2 MT-ND2 MT-ND3 MT-ND5 MTCH1 MTCH2 MTDH MTHFD1L MTHFD2 MTPAP MTREX MTX1 MTX2 MYBBP1A NADK2 NAPA NAPG NCBP1 NCLN NCSTN NDUFA10 NDUFA12 NDUFA13 NDUFA2 NDUFA5 NDUFA6 NDUFA7 NDUFA8 NDUFA9 NDUFAB1 NDUFAF1 NDUFAF2 NDUFAF3 NDUFAF4 NDUFB1 NDUFB10 NDUFB11 NDUFB4 NDUFB6 NDUFB8 NDUFB9 NDUFC2 NDUFS1 NDUFS2 NDUFS3 NDUFS6 NDUFS7 NDUFS8 NDUFV1 NDUFV2 NDUFV3 NEFL NFXL1 NIPSNAP1 NIPSNAP2 NNT NONO NOP2 NOTCH2 NPM1 NPTN NSDHL NSF NT5DC2 NT5DC3 NUCLEOLIN NUDT19 NUDT21 NUFIP2 NUP107 NUP133 NUP153 NUP155 NUP160 NUP205 NUP210 NUP35 NUP54 NUP93 NUP98 OAT OCIAD1 OGDH OPA1 OSBP OSBPL8 OXCT1 P3H1 P4HA1 P4HB PA2G4 PABPC1 PABPC4 PABPN1 PARP1 PBXIP1 PC PCBP1 PCCA PCCB PCMT1 PCYOX1 PCYOX1L PDE12 PDHA1 PDHB PDHX PDIA3 PDIA4 PDIA6 PDK3 PELP1 PEX14 PGAM5 PGRMC1 PGRMC2 PHB1 PHB2 PHF5A PI4K2A PIGS PIGT PITRM1 PLD3 PLEKHA5 PLOD1 PLOD3 PMPCA PMPCB PNKD PNPT1 POLDIP2 POLDIP3 POLRMT POR PPA2 PPIB PPIF PPOX PPP1CA PPP2R1A PRDX3 PRDX4 PREB PRKAR2A PRKCSH PRKDC PRPF19 PRPF3 PRPF4 PRPF40A PRPF6 PRPF8 PTBP1 PTCD3 PTK7 PTPN1 PUF60 PYCR2 RAB10 RAB14 RAB18 RAB1A RAB21 RAB5A RAB5B RAB5C RAB6A RAB7A RAB8A RAB9A RACK1 RAD50 RAN RANBP2 RANGAP1 RAP1B RARS1 RBBP7 RBM10 RBM25 RBM26 RCC1 RCN1 RCN2 RDH11 REEP5 RER1 RFT1 RHOT1 RHOT2 RMDN3 RPL10A RPL11 RPL12 RPL13 RPL13A RPL14 RPL18 RPL23A RPL27 RPL3 RPL30 RPL35 RPL38 RPL4 RPL5 RPL6 RPL7 RPL7A RPLP2 RPN1 RPN2 RPS10 RPS11 RPS12 RPS13 RPS14 RPS15A RPS16 RPS18 RPS19 RPS2 RPS20 RPS25 RPS27 RPS28 RPS3 RPS3A RPS5 RPS6 RPS8 RPSA RTN3 RTN4 RUVBL1 RUVBL2 SACM1L SAMM50 SARNP SARS2 SCAMP3 SCARB1 SCARB2 SCCPDH SCFD1 SCO1 SCO2 SCP2 SCRIB SDHA SDHB SEC22B SEC61A1 SEC63 SEL1L SELENOS SERPINH1 SET SF3A1 SF3A2 SF3A3 SF3B1 SF3B2 SF3B3 SF3B4 SF3B5 SFPQ SFXN1 SFXN3 SFXN4 SGPL1 SHMT2 SIGMAR1 SIN3A SKP1 SLC12A2 SLC16A1 SLC1A5 SLC25A1 SLC25A10 SLC25A11 SLC25A13 SLC25A24 SLC25A3 SLC25A4 SLC25A5 SLC25A6 SLC27A2 SLC27A4 SLC2A1 SLC35A4 SLC39A14 SLC3A2 SLC7A1 SLIRP SLMAP SMC1A SMC3 SMCHD1 SNAP23 SND1 SNRNP200 SNRNP40 SNRPA SNRPA1 SNRPB2 SNRPD2 SNRPD3 SNRPE SNTB2 SOD2 SPART SPTAN1 SPTBN1 SPTBN2 SPTLC1 SQOR SRC SRP68 SRPRA SRPRB SRRM2 SRRT SRSF1 SRSF3 SRSF7 SSBP1 SSR1 SSR4 STOML2 STT3A STT3B STX12 STX17 STX7 SUCLA2 SUCLG1 SUCLG2 SUMO1 SURF4 SYNCRIP SYNJ2BP SYPL1 TARDBP TBL2 TCERG1 TCOF1 TCP1 TFAM TFRC THEM6 TIMM17B TIMM21 TIMM44 TIMM50 TIMM8A TM9SF2 TM9SF3 TMCO1 TMED10 TMED2 TMED7 TMED9 TMEM165 TMEM205 TMEM214 TMEM242 TMEM256 TMEM259 TMEM33 TMEM43 TMEM65 TMEM70 TMPO TMT1A TMTC3 TMUB1 TMX1 TMX2 TMX3 TNPO1 TOMM22 TOMM40 TOMM70 TOP1 TOR1A TOR1AIP1 TOR1AIP2 TP53 TPP2 TPR TRABD TRAP1 TRIM28 TRMT10C TSFM TST TUBB TUFM TXNDC5 U2AF1 U2SURP UBAC2 UFL1 UQCRB UQCRC1 UQCRC2 UQCRH USP7 UTRN VAMP8 VAPA VAPB VARS2 VAT1 VCP VDAC1 VDAC2 VDAC3 VIM VPS13A VWA8 XPO1 XRCC5 XRCC6 XRN2 YARS2 YBX1 YME1L1 YWHAE ZC3H18 ZC3HAV1 ZMPSTE24
Column: pnas.2100558118.sd23.xlsx-S23-Unnamed_1

Paper: PMC8020751 (part 2 of 2)
